Paper: PMC11507020
Source: Rummagene, which extracts columns of genes from supplementary tables. Genes are given as human symbols even where the study used another organism, and not in the table's order.

Column: 44276_2023_24_MOESM1_ESM.docx-0-BARCODE2_Gene_Panel
Genes (23): ALKBH3, ANO7, APEX1, AR, ATM, ATR, ATRIP, BAP1, BARD1, BLM, BRCA1, BRCA2, BRIP1, CCNH, CDC25C, CDH1, CDK4, CDKN2A, CHD1, CHEK1, CHEK2, CLK2, DCLRE1A

Column: 44276_2023_24_MOESM1_ESM.docx-0-BARCODE2_Gene_Panel_1
Genes (23): ABRAXAS1, EME1, EME2, ERCC2, ERCC5, ERCC6, ESR2, EXO1, FANCA, FANCD2, FANCI, FANCL, FANCM, GADD45A, GEN1, GTF2H2, GTF2H3, GTF2H4, HOXB13, HUS1, LIG1, LIG3, LIG4

Column: 44276_2023_24_MOESM1_ESM.docx-0-BARCODE2_Gene_Panel_2
Genes (23): MLH1, MLH3, MMS19, MNAT1, MPG, MRE11, MSH2, MSH5, MSH6, MSR1, MUTYH, NABP2, NBN, NEIL1, NEIL2, NTHL1, OGG1, PALB2, PARP2, PER1, PMS1, PMS2, PNKP

Column: 44276_2023_24_MOESM1_ESM.docx-0-BARCODE2_Gene_Panel_3
Genes (23): POLD1, POLE, POLK, POLM, POLN, POLQ, POT1, PRSS1, PTCH1, PTEN, RAD1, RAD50, RAD51B, RAD51C, RAD51D, RAD52, RAD54B, RAD54L, RB1, RECQL, RECQL4, RECQL5, RINT1

Column: 44276_2023_24_MOESM1_ESM.docx-0-BARCODE2_Gene_Panel_4
Genes (23): RNASEL, RPA1, SETMAR, SLX4, SMAD4, SMARCA4, SMUG1, SPOP, STK11, TDG, TOP2A, TOP2B, TOP3A, TP53, TP53BP1, WRN, XAB2, XPA, XPC, XRCC1, XRCC2, XRCC4, XRCC5
